Paper: PMC9126499
Gene lists read by software from the paper's tables and supplementary files (Rummagene). Names were converted to human gene symbols, whatever the organism studied; row order is not kept.

Column: CTM2-12-e713-s005.xlsx-Sheet1-Unnamed_1
Caption: active role in tumourigenesis (Figure 1G). Scoring for genes with different biological functions (Table **S2**)  Table S2  Click here for additional data file
Genes (82): SMAD4, IRX2, HNF1A, FAT4, PBX1, TACSTD2, BCL2, WNK4, SALL1, FGF2, LHX1, WNT1, WT1, KLHL3, FMN1, HOXD11, SOX9, GATA3, WNT7B, PAX8, SHH, WNT4, MYC, GCNT4, IRX3, VANGL2, GDNF, CTNNB1, FOXJ1, SMO, FOXD1, GPC3, AGTR2, LAMA5, GLI3, WNT6, ILK, CALB1, PGF, HES5, WNT11, LRRK2, FGF10, OSR1, DLG1, GZF1, BMP4, DCHS1, HNF1B, GCNT1, FGF8, CTNNBIP1, SOX4, BMP2, KIF26B, WWTR1, PAX2, PTCH1, PRKX, SIX1, ADAMTS16, LGR4, NOG, IRX1, SIX2, GREM1, CITED1, PDGFRB, NPHP3, PKD1, WNT9B, PKD2, TCF21, EYA1, GCNT3, HES1, NPNT, FGF1, SOX8, FRAS1, HOXA11, AHI1

Column: CTM2-12-e713-s005.xlsx-Sheet1-Unnamed_2
Caption: active role in tumourigenesis (Figure 1G). Scoring for genes with different biological functions (Table **S2**)  Table S2  Click here for additional data file
Genes (34): ACTN2, TAOK2, CTNNB1, ZNF703, THY1, DLG5, CTTN, ACTN1, PIP5K1A, ARHGEF7, FERMT2, RHOD, LAMA5, RAMP2, RCC2, AJUBA, TESK2, PDPK1, ARHGAP6, HIPK1, ACTN3, VCL, TBCD, SMAD7, JUP, TRIP6, ITGA2, BCL2, PTK2B, DLC1, SORBS1, PIP5K1C, PTPRK, WHAMM

Column: CTM2-12-e713-s005.xlsx-Sheet1-Unnamed_3
Caption: active role in tumourigenesis (Figure 1G). Scoring for genes with different biological functions (Table **S2**)  Table S2  Click here for additional data file
Genes (6): ANGPTL4, KDR, ESM1, PECAM1, CD34, VEGFA

Column: CTM2-12-e713-s005.xlsx-Sheet1-Unnamed_4
Caption: active role in tumourigenesis (Figure 1G). Scoring for genes with different biological functions (Table **S2**)  Table S2  Click here for additional data file
Genes (112): ELOVL4, SCD5, MECR, LIAS, PTGES, GGT1, PRG3, GGT7, ACSM1, PTGS2, PRKAG2, PLA2G4F, TBXAS1, RNPEP, PLP1, ELOVL5, EDN1, HPGDS, MGLL, ALOXE3, GGTA1, PRKAG3, HACD2, PTGS1, SYK, ELOVL2, ALOX12B, PRKAA1, AKR1C3, ALOX12, MLYCD, LPL, PLA2G5, ACSM3, ALOX15, DECR2, GGTLC3, MSMO1, LIPT2, HACD4, PTGES2, NDUFAB1, XBP1, ABCD3, SCD, ALOX5, FADS3, PRKAB2, ACLY, ELOVL6, AOPEP, HACD1, ACSL3, LTC4S, ELOVL7, LOC102724197, AGMO, LIPC, OXSM, CBR1, FASN, EDN2, FAXDC2, ALOX15B, PTGIS, PRKAG1, FADS6, GGT6, PLA2G1B, QKI, HSD17B12, PTGES3, ELOVL1, ACSF3, ACACB, PTGDS, PRKAB1, THNSL2, TECR, PRXL2B, PNPLA8, HSD17B8, GGT5, SPHK1, CH25H, BRCA1, MGST2, DEGS1, GGTLC1, OLAH, FADS2, HACD3, ACSS2, ELOVL3, FA2H, MYO5A, ALOX5AP, RNPEPL1, MCAT, ACSS1, CBR4, ACOT7, LTA4H, MIF, FCER1A, CD74, GGTLC2, PRKAA2, FADS1, PECR, ACACA, SC5D

Column: CTM2-12-e713-s005.xlsx-Sheet1-Unnamed_5
Caption: active role in tumourigenesis (Figure 1G). Scoring for genes with different biological functions (Table **S2**)  Table S2  Click here for additional data file
Genes (62): LDHC, PKM, ALDOC, ALDH3A2, PFKM, ALDH9A1, BPGM, HK1, ALDH3B2, PDHA2, LDHA, PGAM2, GPI, PKLR, GALM, PCK1, FBP1, TPI1, G6PC2, LDHB, ALDH1A3, ALDH7A1, PGM1, DLAT, PGK1, PFKL, ALDOB, LDHAL6B, GAPDH, G6PC1, ENO3, PCK2, ADH1A, ALDH1B1, PFKP, HK3, PGAM4, ACSS1, ACSS2, ADH1C, ALDOA, ALDH3B1, ALDH2, ALDH3A1, HK2, PDHB, PGK2, LDHAL6A, ENO1, PGAM1, PGM2, GCK, ADH1B, ADH5, ADH4, ADH7, ADH6, AKR1A1, ENO2, FBP2, PDHA1, DLD

Column: CTM2-12-e713-s005.xlsx-Sheet1-Unnamed_6
Caption: active role in tumourigenesis (Figure 1G). Scoring for genes with different biological functions (Table **S2**)  Table S2  Click here for additional data file
Genes (200): NDUFA9, SLC25A3, SDHB, NDUFB2, UQCRC1, LDHB, ATP5MG, OPA1, NDUFAB1, ATP6V0B, BDH2, COXFA4, ATP5PO, NDUFS3, VDAC1, ISCA1, NDUFB6, DECR1, COX5B, ABCB7, CPT1A, AIFM1, FXN, NDUFA2, HADHA, IDH3B, NDUFS4, TOMM22, NDUFA6, NDUFS8, GRPEL1, ETFB, COX17, ATP6V0E1, NDUFB4, ALAS1, MTRF1, ATP6V1G1, ACAT1, NDUFS7, PRDX3, ALDH6A1, COX15, CYCS, ATP5F1C, NDUFA5, ATP5PB, SDHC, LRPPRC, MPC1, ATP5F1E, COX7B, UQCRC2, MDH1, POR, AFG3L2, CYB5A, NDUFV2, ACO2, NDUFS1, ACADSB, TIMM9, ATP5MF, ATP1B1, COX6B1, MDH2, NDUFB7, SLC25A4, NDUFB5, ATP6V1C1, TIMM17A, PDP1, ATP5ME, NDUFS2, ATP5F1B, ATP5MC1, OGDH, SUCLG1, ACADM, PDHB, MRPL11, COX7A2, UQCRH, NDUFB3, TIMM10, ATP5MC3, CYC1, IMMT, GOT2, MRPL34, ACAA1, RHOT2, LDHA, NQO2, UQCRQ, UQCR11, COX4I1, ATP6V1H, ETFDH, NDUFC1, PMPCA, VDAC3, UQCRFS1, DLST, IDH2, ATP5MC2, NDUFB8, ATP5F1A, COX7C, PDK4, MRPS15, TCIRG1, SUCLA2, ATP6V1D, TIMM13, GPI, GLUD1, MRPL15, NDUFA3, OAT, SURF1, RETSAT, NDUFA8, TOMM70, NDUFC2, ATP5F1D, SUPV3L1, BCKDHA, SLC25A6, PDHA1, ETFA, PHYH, MTX2, DLD, ECH1, MRPL35, NDUFS6, GPX4, ACAA2, OXA1L, HSD17B10, DLAT, CASP7, HADHB, ECHS1, COX10, IDH3A, CYB5R3, MGST3, SLC25A12, UQCR10, HTRA2, NDUFA7, ATP5PF, MAOB, FDX1, ECI1, SDHD, ATP6V0C, SLC25A5, SLC25A11, POLR2F, MRPS22, HSPA9, NDUFB1, SLC25A20, MRPS30, COX5A, ATP6V1F, PHB2, IDH1, FH, MRPS11, ATP5PD, ISCU, NNT, TIMM50, MFN2, COX6A1, SDHA, COX8A, TIMM8B, NDUFV1, BAX, NDUFA1, COX7A2L, COX6C, MRPS12, COX11, IDH3G, RHOT1, UQCRB, MTRR, VDAC2, HCCS, PDHX, CS, ATP6AP1, ACADVL, ATP6V1E1

Column: CTM2-12-e713-s005.xlsx-Sheet1-Unnamed_7
Caption: active role in tumourigenesis (Figure 1G). Scoring for genes with different biological functions (Table **S2**)  Table S2  Click here for additional data file
Genes (198): USP18, CD274, CASP7, STAT2, IL4R, VCAM1, ISOC1, PSMB9, IFI44, STAT3, TRIM21, IFNAR2, CCL7, TNFSF10, SOCS3, PSMA2, IRF7, SLAMF7, TXNIP, PSMB2, CASP4, JAK2, IL15, CASP8, SELP, PSMB10, GPR18, OGFR, SRI, PNPT1, TRIM25, SPPL2A, LCP2, CCL2, SOD2, IL18BP, SP110, SERPING1, STAT4, NFKBIA, GCH1, IFI27, IRF2, BATF2, XCL1, IRF4, IRF8, RNF31, STAT1, NLRC5, IFITM2, ST3GAL5, APOL6, TNFAIP3, CFB, IL15RA, CXCL10, RTP4, TNFAIP2, CD69, NOD1, VAMP5, PARP14, CMPK2, FAS, ARL4A, IL10RA, ITGB7, IFIT1, TNFAIP6, IFIT2, MYD88, HLA-A, PELI1, ZBP1, GBP4, ISG15, PTGS2, FPR1, IRF5, OASL, CD74, FGL2, HIF1A, RBCK1, BST2, HLA-DRB1, PTPN1, NCOA3, MX1, NMI, AUTS2, ZNFX1, TRIM26, PSMB8, BTG1, CCL5, P2RY14, HELZ2, DHX58, IFI30, CASP1, IDO1, MX2, RSAD2, RAPGEF6, C1R, CIITA, EPSTI1, PSME1, ST8SIA4, CMTR1, B2M, CD86, UBE2L6, ARID5B, PARP12, LYSMD2, PTPN6, PLSCR1, ICAM1, NUP93, IFIH1, XAF1, PSMA3, CD38, PNP, IFI35, SAMD9L, TRIM14, IL6, SSPN, PDE4B, MTHFD2, TDRD7, CASP3, OAS3, LATS2, MVP, C1S, NAMPT, DDX60, OAS2, NFKB1, HLA-G, PTPN2, IFIT3, ISG20, IFI44L, FCGR1A, EIF2AK2, IRF9, TAPBP, PIM1, KLRK1, LGALS3BP, HLA-DMA, TMT1B, HLA-B, LAP3, CXCL9, CSF2RB, SECTM1, GBP6, TRAFD1, PLA2G4A, RIPK1, IRF1, RIGI, PML, PFKP, BPGM, SAMHD1, HERC6, RIPK2, ADAR, IL2RB, CXCL11, CDKN1A, SOCS1, SLC25A28, IL7, PSME2, CD40, CFH, HLA-DQA1, TOR1B, VAMP8, MT2A, UPP1, CMKLR1, IFITM3, EIF4E3, TAP1, BANK1, GZMA, WARS1, LY6E

Column: CTM2-12-e713-s005.xlsx-Sheet1-Unnamed_8
Caption: active role in tumourigenesis (Figure 1G). Scoring for genes with different biological functions (Table **S2**)  Table S2  Click here for additional data file
Genes (89): PSMB4, MR1, NCF4, HLA-C, PSMD11, ERAP1, CD207, HLA-B, HLA-A, PSMB10, SEC24B, PSMC5, PSMA3, SAR1B, PSMB7, TAP1, PSME2, CANX, CALR, PSMA7, PSMD1, HFE, PSMA4, SEC31A, PSMD8, PSME4, HLA-G, SEC24A, PSMC3, FCER1G, NCF2, ACE, PSMD4, PSMD13, PSMB8, PSMA2, SEC24C, PSMD7, CYBB, PSMA5, PSMC1, PSMA8, ERAP2, PSMB2, PSMD6, LNPEP, PSMB11, PSMB1, PSMF1, PSMB9, FCGR1A, PSMB6, PDIA3, TAP2, HLA-E, ITGB5, CD36, PSME1, ITGAV, TAPBP, PSMD10, PSMC4, PSMC2, HLA-F, PSMB3, PSMD2, SEC24D, PSMB5, ABCB1, ABCB5, CYBA, PSMC6, PSMA1, IFI30, SEC23A, ABCB9, BCAP31, PSME3, PSMD5, ABCB4, PSMD3, NCF1, PSMD12, PSMD9, PSMD14, B2M, PSMA6, AZGP1, SEC13

Column: CTM2-12-e713-s007.xlsx-Sheet1-Supplemental_table_6_M1_and_M2_gene_signatures
Caption: receptor MSR1, which was an anti‐inflammatory M2 marker. M1 and M2 gene signatures (Table **S6**)  Table S6  Click here for additional data file
Genes (60): CCL17, GADD45G, PFKP, AK3, PDGFA, CCL8, BIRC3, BCL2A1, SLC2A6, HLA-DPB1, CXCL13, CCL19, PSME2, CXCL11, IL7R, CCR7, IL15RA, GBP1, APOL6, IL2RA, CX3CL1, HESX1, FCGR1A, ANGPT2, CCL22, SLC7A5, SIGLEC1, MARCO, PTX3, OASL, PSMA2, INHBA, IGFBP4, CCL20, FCGR3A, TNFRSF1B, FAS, APOL2, OAS2, IL1B, IL15, HSD11B1, CCL5, CCL15, FCGR2A, APOL1, IRF1, CXCL9, EDN1, CXCL10, CD86, IL23A, PLA1A, IL12A, ATF3, IL6, SLC31A2, APOL3, PSMB9, CD80

Column: CTM2-12-e713-s007.xlsx-Sheet1-Unnamed_1
Caption: receptor MSR1, which was an anti‐inflammatory M2 marker. M1 and M2 gene signatures (Table **S6**)  Table S6  Click here for additional data file
Genes (52): HMOX1, CCL7, IL27RA, HNMT, ADK, CHN2, CTSC, CCL23, EGR2, PPARG, CTSD, FGL2, CCL13, LYVE1, CD36, SLC38A6, MAF, CLEC7A, F13A1, CCL2, MRC1, CXCR4, CLEC4A, MS4A4A, MSR1, CA2, LIPA, FN1, HRH1, MS4A6A, IDO1, IGF1, SELENOP, CCL3, CERK, CCL18, HEXB, CCL26, HS3ST2, IL10, CCL4, SLC4A7, CD209, FCER2, LTA4H, CD163, CD1A, GAS7, HS3ST1, P2RY14, CD1B, CCL14

Column: CTM2-12-e713-s009.xlsx-Sheet1-Supplemental_table_4_Gene_lists_of_state_3_and_state_4
Caption: genes functioned in stress and immune response (Figure 2G,H and Figure S2C,D and Table **S4**)  Table S4  Click here for additional data file
Genes (38): ZFP36, RPL23A, RPLP1, IGFBP7, RGCC, FN1, RPS3, RPL10, FOSB, SPARC, JUNB, BGN, PTGDS, VEGFA, MT3, RPS19, SPP1, JUN, RPS8, MGP, PGF, RPL18, FABP7, NNMT, RPS18, SPARCL1, TAGLN, TMSB4X, FOS, RARRES1, SAA1, MYL9, S100A6, ID3, PLVAP, RGS5, RPS2, RHOB

Column: CTM2-12-e713-s009.xlsx-Sheet1-Unnamed_1
Caption: genes functioned in stress and immune response (Figure 2G,H and Figure S2C,D and Table **S4**)  Table S4  Click here for additional data file
Genes (20): IFI27, GPX4, NNMT, MZT2A, LDHA, TMSB10, GAPDH, B2M, CD24, VIM, CRYAB, SST, HLA-DRA, HLA-DRB5, HLA-C, CD74, RARRES2, BIRC3, CTSD, HSPB1

Column: CTM2-12-e713-s001.xlsx-Sheet1-Unnamed_1
Caption: Table S3  Click here for additional data file
Genes (6): GLYAT, FXYD2, FOXI1, NPHS1, AQP2, KCNJ1

Column: CTM2-12-e713-s001.xlsx-Sheet1-Unnamed_2
Caption: Table S3  Click here for additional data file
Genes (5): AQP3, ALDOB, SLC8A1, NPHS2, TMEM52B

Column: CTM2-12-e713-s003.xlsx-Sheet1-Supplemental_table_5_Gene_signatures_for_program_2_and_4
Caption: program 2 was correlated with favourable overall survival, while highly expressed program 4 (Table **S5**)  Table S5  Click here for additional data file
Genes (50): HLA-B, PGRMC1, CD9, MGST3, KRT18, ANXA4, PKM, GATM, HLA-A, NAT8, TMEM176B, SPP1, MIOX, SLC6A13, GSTA1, CXCL14, VIM, RETREG1, BHMT, SLC17A3, LDHB, ECH1, CLU, TMEM176A, ACAT1, PDK4, ITM2B, HLA-C, CD151, SMIM24, JUN, TMEM37, GSTP1, KRT8, ENO1, KHK, UBB, SLC37A4, BBOX1, GAL3ST1, LAPTM4A, TCN2, CNDP2, TMBIM6, TMEM59, SLC3A1, CLTRN, LGALS2, CYB5A, CCND1

Column: CTM2-12-e713-s003.xlsx-Sheet1-Unnamed_1
Caption: program 2 was correlated with favourable overall survival, while highly expressed program 4 (Table **S5**)  Table S5  Click here for additional data file
Genes (49): IGFBP7, MT1E, CCN1, MT1X, CP, LDHA, SFRP2, S100A10, EGR1, MT2A, TGFBI, SOX4, IGFBP5, DNAJB1, HSPE1, IER2, HSP90AA1, S100A6, IGFBP3, BGN, ATF3, HSPA6, HSPA1B, HSPH1, VIM, RARRES2, ID3, COXFA4L2, JUN, NAP1L1, NNMT, CXCL2, NPTX2, YBX3, PHLDA1, PPP1R15A, C11orf96, SAT1, DUSP1, IFITM2, CEBPB, GAPDH, HSPA1A, FOS, MT1M, DEFB1, LGALS1, JUNB, PGF
